Gene lists read by software from the paper's tables and supplementary files (Rummagene). Names were converted to human gene symbols, whatever the organism studied; row order is not kept.

Genes (10): NFE2L2 FOXA2 GATA1 SP1 CEBPA STAT5B NFYA FOXO1 MEF2D CEBPB
Column: ijms-25-01011.nxml-Table_1-TF_1; ijms-25-01011.nxml-Table_2-Transcription_Factor; ijms-25-01011.nxml-Table_4-Unnamed_0

Genes (11): SP1 ZBTB14 EGR1 HNF4G NFYC SOX2 NR2F1 FOXO3 ZNF148 POU5F1 MAFG
Column: ijms-25-01011.nxml-Table_9-Partner_TF_1

Genes (7): HNF4G MAFG NR2F1 ZNF148 FOXO3 SP1 POU5F1
Column: ijms-25-01011.nxml-Table_10-Partner_TF

Paper: PMC10816497
